Paper: PMC10206056
Source: Rummagene, which extracts columns of genes from supplementary tables. Genes are given as human symbols even where the study used another organism, and not in the table's order.

Column: Data_Sheet_1.docx-1-
Caption: A couple of primers, ORF45 NheI sense and ORF45HA SmaI antisense, were used (see **Supplementary Table 1**)  Click here for additional data file
Genes (5): CD4, C2, C3, SLC25A5, C4A
